Paper: PMC8240593 (part 2 of 3)
Gene lists read by software from the paper's tables and supplementary files (Rummagene). Names were converted to human gene symbols, whatever the organism studied; row order is not kept.

Column: Table_1.xlsx-logfold_change_2-Unnamed_6
Genes (1015): ABCA13, ABCA5, ABCB11, ACADL, ACP6, ACSS1, ACVR1C, ADA, ADAM19, ADAMTS15, ADAMTS17, ADAMTS4, ADAMTS9, ADD2, ADGRG6, ADGRL2, ADGRL3, ADGRV1, AFF2, AGPAT2, AIF1L, AIFM2, AIMP2, AJUBA, AKNA, AKNAD1, ALDH5A1, ALDH7A1, ALX4, AMIGO1, AMOT, ANK3, ANKRD1, ANKRD33B, ANKRD50, ANKRD6, ANO3, ANXA3, AOPEP, AP1G2, AP1S3, APCDD1, APOOL, ARAP2, ARHGAP18, ARHGAP25, ARHGEF17, ARHGEF4, ARL10, ARL4A, ASB9, ASRGL1, ATP8B1, ATRNL1, AUTS2, B4GALNT3, BAHCC1, BAIAP2L1, BCAT1, BCHE, BLACAT1, BLTP3A, BMP4, BMPR1B, BRWD3, BST2, BTC, BTG2, C15orf62, C1orf115, C21orf91, CA8, CABLES1, CABP4, CABP7, CACHD1, CACNG4, CADM1, CALB1, CALCRL, CAPN3, CASZ1, CAVIN2, CCDC146, CCDC169, CCDC85C, CCDC88C, CCN1, CCNA1, CCNJL, CCSER1, CCZ1, CD180, CD24, CD34, CD70, CDC20, CDC42BPG, CDH12, CDH3, CDH4, CDK6, CDO1, CDON, CDS1, CELF2, CELSR2, CEMIP2, CEP85, CERS4, CFAP300, CGN, CGNL1, CHAC1, CHDH, CHFR, CHM, CHN1, CHN2, CHRM3, CHST6, CHSY3, CITED4, CKB, CLDN4, CLEC2B, CLMB, CLSTN2, CMTM8, CNKSR2, CNKSR3, CNN3, CNR1, CNTN1, COBL, COBLL1, COL11A1, COL14A1, COL17A1, COL18A1, COL19A1, COL24A1, COL25A1, COL4A1, COL4A2, COL4A3, COL4A4, COL9A3, COLGALT2, COX19, CPA6, CPE, CPVL, CRACD, CRISPLD1, CRISPLD2, CSAG1, CSRNP3, CSRP2, CTH, CTNND2, CX3CL1, CXADR, CXCL14, CXCL16, CXCR4, CYB5R2, CYP27A1, CYP39A1, CYS1, CYTH3, DAB2IP, DACH1, DAPK2, DBNDD1, DCAF12L2, DCLK1, DDAH1, DDX19B, DDX60L, DENND2A, DENND2D, DIRAS2, DISP1, DKK1, DLGAP1, DMD, DMRTA1, DMTN, DNAH9, DNMT3A, DNPH1, DOK6, DOK7, DPYSL3, DRAXIN, DRD2, DSC2, DSP, DTX2, DYNC1I1, DYSF, E2F7, ECHDC2, ECI1, EDN1, EDN2, EFHD1, EFNA1, EGF, EGLN3, EHD4, EHF, EHHADH, EID3, ELAVL2, ELF3, ELOVL4, ELOVL6, EML5, ENHO, EPB41L3, EPB41L5, EPHA2, EPHA3, EPHA5, EPHA6, EPHA7, EPHX4, EPSTI1, ERICH3, ETNK2, EXD2, EXOC6, EXPH5, EZR, FAAH, FABP7, FADS2, FAM110B, FAM133A, FAM149A, FAM169A, FAM184A, FAM220A, FAM221A, FAM241B, FAM43A, FAM76B, FANCE, FAT3, FAXC, FBLIM1, FBLN1, FBXL2, FERMT1, FEZ1, FEZF1, FGD4, FGF12, FGF9, FGFR2, FGFR3, FGFRL1, FHDC1, FHL1, FIBCD1, FIGN, FILIP1, FLG, FNBP1L, FOCAD, FOXA1, FOXF2, FOXN3, FOXO1, FOXS1, FRAS1, FREM2, FRMD3, FRMD4B, FRMD5, FRZB, FUCA2, FUT1, FUT9, GAB2, GALNT13, GALNT17, GAS1, GATA2, GATM, GBP3, GBP4, GBP5, GCA, GFRA1, GJA3, GJB2, GLDC, GLIPR2, GLT8D2, GLYATL2, GMNN, GMPR, GPC4, GPM6A, GPM6B, GPR160, GPRC5B, GPX7, GRAMD2B, GRIK2, GRIK4, GRPR, GSC, GSTM3, GSX2, GUCY1A2, H1-3, H1-6, H2AJ, H3C10, H4C1, H4C16, H4C9, HAND2, HAP1, HAS3, HDAC9, HDHD3, HEATR5A, HES1, HES4, HES6, HHIPL1, HKDC1, HMGN3, HNF4G, HORMAD1, HOXA11, HOXB3, HOXB6, HOXB7, HOXB9, HOXD11, HPSE, HRCT1, HRH2, HS3ST1, HS3ST5, HS6ST2, ICA1, IFFO2, IFI6, IFIH1, IFNLR1, IGFBP2, IGFBP5, IGSF3, IL17RB, IL17RD, IL18, IL20RA, INPP4B, IQGAP2, IRX1, ISYNA1, ITGA4, ITGA6, ITGB4, ITGB8, ITPKB, JAKMIP3, JMJD8, KANK4, KCNH1, KCNH2, KCNH5, KCNIP3, KCNJ2, KCNJ5, KCNK1, KCNMB2, KCNMB3, KCNMB4, KCNT2, KHDC1, KIAA0319, KIF26B, KIF2C, KIT, KLF5, KLHDC7A, KLHL2, KLHL25, KLHL4, KLHL9, KMO, KRT15, KRT18, KRT8, KRT80, KRT81, KRT85, KRT86, KSR1, KYAT3, L1CAM, L3MBTL4, LACTB2, LANCL3, LAYN, LCA5, LDLRAD4, LEMD1, LFNG, LGALSL, LIMCH1, LIN7A, LINGO2, LIPG, LLGL2, LMCD1, LMO4, LONRF2, LOXL4, LPAR4, LPCAT2, LPL, LRAT, LRATD1, LRATD2, LRCH2, LRFN5, LRIG3, LRP1B, LRP3, LRP5, LRRC2, LRRC4, LRRC4C, LRRC8B, LRRC8D, LSAMP, LTBR, LUZP2, LYN, LYPD6, LZTS1, MACROH2A2, MAF, MAGEA12, MAGEA3, MAGEA6, MAL, MANEAL, MAP2, MAP2K6, MAP3K1, MAP3K21, MAP7, MAPK8IP1, MARCHF1, MARCHF10, MARCKS, MARCKSL1, MARK1, MATN1, MCAM, MCOLN2, MDGA2, MDK, ME3, MED12L, MEF2C, MEGF10, MEST, METTL27, MFAP3L, MGAT4A, MGAT5B, MGST2, MID2, MINAR1, MIPOL1, MLLT3, MOV10L1, MPDZ, MPZL3, MRM2, MSI1, MSI2, MTAP, MTARC2, MTCL1, MTF2, MTMR1, MTUS1, MUC15, MX1, MYB, MYCL, MYLK2, MYO5B, MYO5C, MYORG, NAAA, NANOS1, NAP1L2, NAP1L5, NAV3, NBPF15, NCAM1, NDNF, NDST4, NEBL, NEDD9, NEFL, NELL2, NES, NF2, NFE2L3, NFIB, NHERF2, NHSL1, NID1, NINL, NKX2-1, NKX6-1, NLGN1, NLGN4X, NMNAT3, NMU, NNT, NOCT, NOG, NOTUM, NPNT, NPRL3, NPY1R, NR2E1, NR3C2, NRARP, NRCAM, NRSN2, NSUN5, NSUN7, NT5DC3, NTM, NTN1, NTRK2, NTRK3, NUAK1, NUAK2, NUP210, NXN, NXPH2, NXPH4, OAS1, OCIAD2, ODF2L, OGDHL, OPLAH, PABPC4L, PADI2, PAK3, PALD1, PALLD, PANX2, PAOX, PARM1, PATJ, PAWR, PAX7, PAX9, PBX1, PCDH1, PCDH10, PCDH15, PCDH17, PCDH19, PCDH20, PCDH7, PCDHB15, PCSK5, PDE1C, PDGFA, PDGFB, PDGFD, PDGFRA, PDIK1L, PDLIM3, PDLIM4, PDP1, PDZD2, PELI1, PGF, PGGHG, PGM2L1, PGM5, PHF14, PI15, PIK3CG, PIPOX, PITPNM3, PKN3, PKP2, PKP3, PLAT, PLBD1, PLCH1, PLD5, PLEKHA7, PLEKHB1, PLEKHG1, PLEKHG3, PLEKHS1, PLPP2, PLPPR4, PLS1, PLSCR4, PLXDC2, PLXNB1, PLXND1, PMEPA1, PNMA8A, PODXL2, POPDC1, POU3F2, POU3F3, POU3F4, PPARGC1A, PPCS, PPFIA2, PPM1H, PPP1R14C, PPP1R3G, PPP1R9A, PPP2R1B, PPP2R2B, PRDM11, PRDM16, PRDM5, PRICKLE1, PRKAR1B, PRKX, PROX1, PRR15, PRSS12, PRSS35, PRTG, PSAT1, PSMG3, PSTPIP2, PTCHD1, PTGFR, PTK7, PTPRB, PTPRF, PTPRR, PTPRS, PTPRZ1, PXDN, RAB11FIP4, RAB15, RAB17, RAB42, RAC3, RAPGEF4, RAPGEF5, RASSF2, RASSF9, RBM20, RBM24, RBM38, RCAN2, REEP1, REPS2, RFX3, RGCC, RGS10, RGS14, RGS16, RGS7, RGS8, RHOB, RHOJ, RHPN1, RHPN2, RIC3, RIMBP2, RIMKLA, RIMS1, RIPOR2, RNF149, RNF150, RNF157, RNLS, RORB, RPF1, RPRM, RPS4Y1, RRAGD, RSAD2, RTKN2, RTL1, RTL3, RTN4R, RTP3, RTP4, RUNX1T1, RUNX3, RYR2, S100A2, S100B, SALL4, SAMD3, SAMD5, SCARF2, SCD5, SCG2, SCN9A, SCNN1A, SDC3, SDK1, SDR42E1, SEMA3A, SEMA3F, SEMA6A, SEPTIN6, SERINC5, SERP2, SERPINA5, SESN3, SFN, SFRP1, SFXN2, SGPP2, SH3BGRL2, SH3BP4, SH3RF3, SHISA2, SHROOM3, SHROOM4, SIK2, SIM2, SKA3, SLAIN1, SLC12A7, SLC15A1, SLC16A14, SLC16A4, SLC16A9, SLC25A10, SLC25A33, SLC25A4, SLC27A6, SLC2A1, SLC2A10, SLC2A12, SLC2A8, SLC35F1, SLC37A1, SLC38A3, SLC40A1, SLC44A5, SLC45A4, SLC46A1, SLC46A3, SLC47A1, SLC4A11, SLC6A9, SLC7A11, SLC7A2, SLC7A5, SLC8A1, SLC9A2, SLCO1B1, SLCO1B3, SLCO5A1, SLFN12, SLIT2, SLIT3, SLITRK6, SMO, SMS, SNX10, SNX8, SOBP, SOCS2, SORL1, SOX11, SOX13, SOX2, SOX21, SOX3, SOX5, SOX9, SP5, SP8, SP9, SPAAR, SPAG17, SPINT1, SPP1, SPTBN2, SPTBN5, ST6GALNAC3, ST8SIA4, STAP2, STAT5A, STK32A, STOX2, SULF2, SUSD2, SUSD5, SYDE2, SYNGR1, SYNM, SYT16, SYTL5, TACC3, TENM1, TENM2, TET1, TFAP2C, TFCP2L1, TGIF2, THAP2, THRB, THY1, TIAM2, TINAGL1, TLR3, TLR4, TLR7, TLR8, TM4SF18, TMCC2, TMEM132D, TMEM154, TMEM178A, TMEM184A, TMEM200A, TMEM200C, TMEM221, TMEM25, TMEM63C, TMPRSS2, TMPRSS3, TMSB4X, TMTC1, TMTC2, TNFRSF10A, TNFSF10, TNS3, TOM1L1, TOX, TOX3, TPM2, TPPP3, TRAF5, TRIB3, TRIL, TRIM2, TRPC3, TRPM3, TSKU, TSPAN12, TSPAN15, TSPAN2, TSTD1, TTC39B, TTC6, TTYH3, TUBB2B, TUFT1, TUSC3, TXK, UCHL1, UGT8, ULK2, UNC5C, UNC5D, UNC80, USP28, VSNL1, VWC2, VWDE, WFS1, WNT9A, WT1, WWC1, WWC2, XAF1, XK, XKR4, XKRX, YDJC, YY2, ZBTB8B, ZDHHC4, ZFP14, ZFP28, ZFP3, ZFP30, ZFP82, ZIC3, ZIK1, ZMAT4, ZNF10, ZNF132, ZNF14, ZNF140, ZNF141, ZNF160, ZNF165, ZNF223, ZNF229, ZNF234, ZNF239, ZNF254, ZNF257, ZNF260, ZNF28, ZNF300, ZNF320, ZNF331, ZNF345, ZNF347, ZNF354A, ZNF382, ZNF383, ZNF415, ZNF416, ZNF418, ZNF420, ZNF423, ZNF426, ZNF43, ZNF439, ZNF461, ZNF468, ZNF470, ZNF471, ZNF485, ZNF491, ZNF506, ZNF525, ZNF527, ZNF528, ZNF529, ZNF544, ZNF549, ZNF551, ZNF562, ZNF566, ZNF567, ZNF568, ZNF569, ZNF570, ZNF571, ZNF582, ZNF585A, ZNF585B, ZNF594, ZNF595, ZNF597, ZNF600, ZNF605, ZNF606, ZNF607, ZNF610, ZNF611, ZNF620, ZNF644, ZNF665, ZNF669, ZNF670, ZNF677, ZNF680, ZNF681, ZNF69, ZNF701, ZNF704, ZNF709, ZNF714, ZNF717, ZNF718, ZNF724, ZNF736, ZNF738, ZNF75A, ZNF772, ZNF773, ZNF790, ZNF808, ZNF813, ZNF816, ZNF829, ZNF83, ZNF844, ZNF846, ZNF850, ZNF853, ZNF875, ZNF880, ZNF883, ZNF888, ZNF891, ZNF91, ZNHIT6, ZSCAN16, ZSCAN31

Column: Table_1.xlsx-logfold_change_2-U138MGXT98G
Genes (913): AADAT, ABCA1, ABCA8, ABCC9, ABI3BP, ACCS, ACOX2, ACP5, ACP7, ACSS3, ACTA2, ADAM21, ADAM23, ADAM33, ADAMTS1, ADAMTS14, ADAMTS2, ADAMTS4, ADAMTS5, ADAMTSL1, ADCY8, ADGRF4, ADGRL2, ADORA1, ADTRP, AFF3, AGMO, AHNAK2, AJM1, AK4, ALCAM, ALDH1L1, ALDH1L2, AMDHD1, AMPH, ANG, ANGPTL2, ANGPTL4, ANK1, ANK2, ANKRD34A, ANKRD6, ANPEP, ANTXR2, AOX1, APBA1, APCDD1L, APH1B, APLN, APOE, ARAP2, ARC, ARHGAP22, ARHGAP24, ARHGAP44, ARHGAP6, ARHGEF37, ARHGEF40, ARHGEF6, ARL10, ARLN, ARMCX1, ARMCX2, ARMCX4, ARMH4, ATP2B4, ATP8B1, BAALC, BAGE5, BBS5, BCHE, BCL2A1, BDKRB1, BDNF, BEGAIN, BEX4, BGN, BMPER, BMPR1B, BNC2, BRINP1, BTBD19, BTC, C10orf90, C11orf96, C12orf75, C1GALT1C1L, C1QTNF1, C1orf54, C3orf18, C5AR2, C8orf48, C8orf88, CA11, CA12, CA13, CA9, CACNA2D1, CACNB4, CADPS, CALHM2, CAMK1, CAMK2D, CAPG, CAPN5, CARF, CAV1, CBLB, CBLN2, CBLN3, CCDC102B, CCDC181, CCDC190, CCDC80, CCDC85A, CCDC89, CCN3, CCND1, CD274, CD33, CD74, CD83, CDH10, CDH18, CDIN1, CDK14, CDKN1A, CDKN2C, CDKN2D, CELA2B, CELF2, CEMIP, CEP15, CERS6, CFAP45, CFH, CFLAR, CH25H, CHI3L1, CHRDL1, CHRM3, CHST2, CHSY3, CHURC1, CKB, CLEC3B, CLGN, CLIC2, CLIP3, CLMP, CMKLR1, CMTM7, CNKSR2, CNTN1, CNTNAP1, CNTNAP2, COL14A1, COL16A1, COL1A1, COL1A2, COL3A1, COL4A5, COL5A2, COL5A3, COL8A1, COL8A2, CORO2B, CPA4, CPE, CPNE7, CPPED1, CRABP2, CREB3L1, CREB5, CRIP2, CRISPLD1, CRYAB, CSAG1, CSF1R, CSMD1, CSPG4, CSRNP3, CSTA, CTAG2, CTF1, CTHRC1, CTNNA2, CXCL3, CXCL8, CYP27C1, CYP2J2, CYS1, DACT1, DAGLA, DCC, DCN, DDB2, DDX3Y, DENND2C, DEPDC7, DEPP1, DGKI, DIRAS1, DLX2, DMKN, DNAAF11, DNAH6, DNAH7, DNAI3, DNAI4, DNAJC6, DNER, DNM3, DOCK2, DOCK4, DOCK5, DOK5, DOK6, DORIP1, DPF3, DPP4, DSCAM, DTNA, DUSP23, DUSP6, DYNC1I1, EBF1, EBF2, EDA, EFNB2, EFS, EGR1, EHD3, EIF5A2, ELAPOR2, ELFN1, ELOVL4, ELOVL7, EMC10, EMILIN1, EMP1, ENDOD1, ENPP1, ENPP2, EPAS1, EPGN, EPHA3, EPHA5, EPHA7, EPS8L2, ERBB4, EREG, ERG, ERICH2, ESM1, ETV1, EVA1A, EVA1C, F3, FAF1, FAM133A, FAM13C, FAM161B, FAM171B, FAM180A, FAM184A, FAM241A, FAM78B, FAP, FAR2, FAT3, FBLN2, FBN1, FBXL13, FCRLB, FERMT1, FEZF1, FGF1, FGF12, FGF5, FGF7, FHAD1, FLG, FLNC, FLRT2, FLVCR2, FMN2, FN1, FNDC4, FOXD1, FOXL1, FOXP2, FRMD4A, FRMD5, FRMD6, FSCN1, FST, FTCDNL1, FYN, FZD8, GABRG1, GAD1, GAGE2A, GALNT5, GAREM2, GARIN1A, GAS1, GAS2L1, GASK1A, GASK1B, GBP3, GCNT1, GCSAML, GDF9, GFPT2, GGT1, GHR, GLI1, GLIS1, GLMP, GLT8D2, GOLGA8A, GPC4, GPC6, GPER1, GPNMB, GPR68, GPR85, GRAMD1B, GREM2, GRIA3, GRIK2, GRIN2A, GRK4, GRPR, GSTA4, GSTM1, GTSF1, GUCY1A2, GUCY1B1, HAS2, HDAC9, HEPH, HGF, HIC1, HIF1A, HMCN1, HMGA2, HNF4G, HS3ST3B1, HSD17B12, HSPB2, HSPB6, HSPB7, HTATIP2, HTRA1, ICAM1, ICAM5, IFIT2, IGDCC4, IGFBP3, IGFBP7, IGFN1, IGSF1, IKZF2, IL11, IL13RA2, IL15, IL1B, IL1R1, IL1R2, IMMP2L, INHBA, INKA1, INPP4B, INSYN2B, INTS6L, INTU, IRAK1BP1, IRF2BPL, ITGA10, ITGA11, ITGA3, ITGA5, ITGA7, ITPRIP, JAKMIP2, JAM2, JCHAIN, KBTBD8, KCND2, KCNJ15, KCNJ2, KCNJ8, KCNK2, KCNN4, KCNQ5, KCNT2, KCP, KCTD16, KCTD4, KDM5D, KHDC1, KHDRBS3, KIAA1549L, KIAA1671, KIAA1755, KIRREL3, KLF17, KLF5, KLF6, KLHDC2, KLHL13, KLHL26, KLHL33, KRABD1, KRT14, LACTB2, LAMA1, LAMA2, LAMA4, LAMA5, LAMB2, LAMC2, LANCL3, LBH, LCP1, LCTL, LDB2, LGALS1, LGALS3, LIN7A, LMO7, LNX1, LOX, LOXL1, LOXL3, LPAR3, LPIN3, LRATD1, LRFN5, LRIG1, LRP1, LRP2, LRRC15, LRRC32, LRRC4C, LRRC7, LRRIQ1, LRRK2, LRRN4CL, LRRTM4, LTBP1, LTBP2, LUM, LUZP2, LY96, LYSMD4, MAFB, MAGEA1, MAGEA12, MAGEA3, MAGEA6, MAGI1, MAGI2, MAML3, MAOA, MAP1A, MAP3K7CL, MAP9, MAPK10, MAPKAPK3, MARCHF4, MAST4, MATN3, MCC, MCTP1, MDGA2, ME1, ME3, MEF2C, MEOX2, MEST, MFAP2, MFAP3L, MFAP4, MGLL, MICAL2, MISO1, MLPH, MME, MMP1, MMP14, MMP16, MMP24OS, MMP3, MNMIP1, MOK, MOXD1, MPP1, MPP4, MRGPRF, MSRB3, MT2A, MTCL3, MYBPH, MYEF2, MYH15, MYL9, MYO1B, MYO1D, NAALADL2, NALF1, NAP1L3, NAP1L5, NAT16, NCAM1, NCAM2, NDNF, NDST3, NEFL, NEGR1, NEK10, NEK11, NELL2, NFASC, NFKBIZ, NIBAN1, NIPAL2, NIPSNAP1, NKX2-2, NKX2-5, NLGN1, NLGN4X, NLGN4Y, NLRP1, NLRP11, NMNAT2, NMRK1, NOTCH3, NOVA1, NPR3, NPTX1, NR3C2, NR4A2, NRG2, NRIP3, NRXN2, NT5E, NTM, NTNG1, NTRK3, NUDT14, NUDT7, NUMB, NYAP1, OASL, OLFM2, OLFML3, OSBP2, P2RY1, PABPC4L, PAPPA, PAPPA2, PAQR5, PARM1, PAX8, PBX1, PBX3, PCDH10, PCDH15, PCDH17, PCDH19, PCDH7, PCDH9, PCDHA1, PCDHA4, PCDHAC2, PCDHB15, PCDHB3, PCDHB5, PCDHB8, PCDHGA10, PCDHGA4, PCDHGB7, PCDHGC5, PCNX4, PCOLCE2, PCSK1, PDCD1LG2, PDE1C, PDE3A, PDE4B, PDGFC, PDGFRA, PDLIM1, PDLIM4, PDLIM5, PDZRN3, PECAM1, PEX5L, PFKFB4, PHLDA3, PID1, PITPNC1, PKIA, PKNOX2, PLA2G6, PLAG1, PLAUR, PLCB1, PLEKHG4, PLEKHH2, PLPP3, PLPP6, PLPPR2, PLPPR4, PLTP, PLXDC2, PLXNA4, PNMA1, POSTN, POU2F2, PPARG, PPFIA2, PPFIA4, PPP1R3C, PPP3CC, PRDM8, PRICKLE2, PRKCH, PRKG1, PRKN, PRLR, PROS1, PRR16, PRR5L, PRRT2, PRRX1, PRSS12, PRUNE2, PSD, PTCHD4, PTGER2, PTGS2, PTPN22, PTPN3, PTPRB, PTPRD, PTX3, PURG, PWWP3B, PXYLP1, PYGL, QNG1, QPRT, QSOX1, RAB27B, RAB39B, RAB3B, RAB3D, RAB40B, RAD51B, RADX, RAET1E, RALGPS2, RAMP2, RANBP3L, RAPGEF3, RAPH1, RASA4, RASA4B, RASL10B, RASSF9, REEP2, RERG, RFTN2, RGMB, RGS3, RGS4, RIMS1, RIN1, RNASE4, RND3, RNF128, RNF144B, RNF150, RNF182, RNH1, RNLS, ROBO2, ROBO4, RORA, ROS1, RPS4Y1, RRAGC, RRAGD, RSPO2, RSPO3, RXFP1, S100A16, S100A2, S1PR1, SALL4, SAMD15, SAMD4A, SAMD5, SARDH, SASH1, SATB1, SATB2, SBSN, SCN2A, SCN3A, SCUBE3, SDC2, SELENOP, SELENOW, SEMA3E, SEMA4F, SEMA6A, SERPINB1, SERPINB2, SERPINB7, SERPINB8, SERPINE1, SERPINE2, SERPINI1, SERTAD2, SESN3, SETBP1, SFRP2, SGCD, SGCZ, SGIP1, SGMS2, SH2D1A, SH3BGRL2, SH3BGRL3, SH3D19, SHANK1, SHC2, SHROOM2, SIGLEC15, SLAIN1, SLC12A6, SLC16A3, SLC2A5, SLC35E4, SLC37A2, SLC44A5, SLC4A8, SLC5A4, SLC6A15, SLC6A8, SLC8A1, SLFN11, SLFN12, SLITRK3, SLITRK5, SMIM3, SNAP25, SNAPC1, SNCA, SNED1, SNPH, SNRPN, SNTB1, SOD3, SORBS2, SPATA31H1, SPEF2, SPEG, SPHK1, SPOCD1, SPP1, SPRED2, SPRED3, SPRY4, SRD5A3, SRPX2, SSC5D, SSPN, ST6GAL2, ST6GALNAC3, ST8SIA2, ST8SIA4, STAB1, STARD8, STAT5A, STC1, STK26, STOM, STPG1, STS, STX1A, STXBP6, SULF1, SUMF1, SVIL, SYBU, SYNC, SYNE1, SYNM, SYT11, SYT16, SYTL3, TAGLN, TBC1D21, TBXA2R, TCEAL7, TCF7L2, TDRD15, TENM1, TENM2, TENT5B, TEX13D, TEX9, TFPI2, TGFA, TGFB3, TGFBR2, TGFBR3, TGIF2LY, THBS2, THBS3, THEMIS2, THNSL2, TIE1, TLX2, TMEFF2, TMEM119, TMEM144, TMEM154, TMEM158, TMEM200A, TMEM200B, TMEM233, TMEM25, TMEM260, TMEM47, TMEM71, TMEM74, TMEM98, TMPRSS15, TMT1B, TNC, TNFRSF19, TNFRSF1B, TNIP3, TNS1, TP53I3, TP53INP1, TPD52L1, TPTE, TRABD2A, TRAM1L1, TRIB2, TRIM9, TRNP1, TRPC4, TRPM4, TRPS1, TSPAN10, TSPAN5, TTC28, TUBA3C, TUBB6, TXNIP, UBE2E2, UGT8, USP40, USP9Y, UTY, VCAN, VEGFA, VEGFC, VEPH1, VGF, VGLL3, VLDLR, VSNL1, VSTM4, WNT7B, XDH, XKR8, YPEL5, ZBTB47, ZC3HAV1L, ZCWPW1, ZDHHC15, ZFP36L2, ZFY, ZFYVE1, ZFYVE26, ZHX2, ZNF136, ZNF141, ZNF214, ZNF215, ZNF229, ZNF329, ZNF385D, ZNF404, ZNF418, ZNF439, ZNF572, ZNF583, ZNF667, ZNF677, ZNF718, ZNF837, ZXDA

Column: Table_1.xlsx-logfold_change_2-Unnamed_10
Genes (796): ABCC1, ABCC2, ABCC3, ABCC4, ABCG2, ABHD3, ACADS, ACBD4, ACBD7, ACSL5, ACSS1, ACVRL1, ADAM19, ADAM22, ADAMTS7, ADAMTSL5, ADARB1, ADCY1, ADGRA2, ADGRE1, ADGRG2, ADRA1D, ADRB1, AFAP1L1, AFAP1L2, AGPS, AHR, AIFM2, AIM2, AKAP6, AKR1B10, AKR1B15, AKR1C1, AKR1C2, AKR1C3, ALDH1A1, ALDH1A3, ALDH2, ALDH3A1, ALDH3A2, ALX4, AMER1, AMIGO2, AMOT, ANK3, ANKRD1, ANKRD29, ANKRD33B, AOC1, AP3B2, APOBEC3D, APOBEC3F, APOBEC3G, APOL3, AR, ARHGAP26, ARHGAP28, ARHGAP42, ARHGEF19, ARK2C, ARMC9, ARSD, ARSL, ASB13, ASB5, ASB9, ASPNAT, ASS1, ATP10A, ATP11A, ATP5MC3, ATP7A, ATP8B3, AUTS2, AVPI1, B4GALNT4, BACE2, BAMBI, BCAM, BEND7, BFSP1, BIRC3, BMP7, BOC, BOK, BRI3BP, BST2, C11orf71, C1QL1, C1QTNF6, C1S, C2orf72, C9orf72, CA8, CAAP1, CABP4, CACHD1, CACNG4, CACNG6, CADM1, CARD16, CARD6, CAV2, CAVIN3, CBS, CCDC152, CCDC3, CCDC69, CCDC88C, CCNJL, CD24, CD55, CD96, CDCA7, CDH15, CDH6, CDH7, CDKN2B, CDYL2, CEBPD, CELSR1, CELSR2, CERS1, CHD7, CHFR, CHST11, CHST15, CLDN11, CLEC2B, CLMN, CLSTN2, CLU, CMBL, CMTM8, CNKSR3, CNTNAP3, COL12A1, COL18A1, COL27A1, COL7A1, COLEC10, COLEC12, CORO2A, COX15, CP, CPNE8, CPT1C, CREG1, CRISPLD2, CRLF1, CRMP1, CSF1, CTH, CTSF, CTSH, CTSS, CTSZ, CXCL10, CXCL12, CYB5A, CYP1B1, CYP26B1, CYP27A1, CYP2S1, CYP39A1, CYP4F11, CYTL1, DAPK2, DCBLD1, DDIT4, DENND1B, DENND3, DGKD, DHCR24, DHCR7, DHFR, DIO2, DKK1, DNAH5, DNM1, DOK4, DPYSL3, DRAM1, DRD2, DTX4, DUSP9, EBF4, EEF1A2, EEF1AKMT4, EEPD1, EFCC1, EFEMP1, EFNA1, EGFL7, EGLN3, EID3, EIF4E3, ELAVL2, ELFN2, EMILIN2, EPB41, EPB41L5, EPHA4, EPHB2, EPHX1, EPSTI1, ERAP2, ETNK2, EXOC6, EYA1, EYA2, EYA4, F11R, F12, F2RL1, FADS2, FAM117B, FAM43B, FAXC, FBLN7, FBXL16, FBXO27, FCHSD1, FECH, FGD4, FGD6, FGF13, FGFR3, FIGNL1, FLI1, FLVCR1, FMNL1, FNDC10, FOCAD, FOXA1, FOXF1, FOXF2, FOXL2, FOXL2NB, FRAT2, FRMD3, FRMD4B, FRY, FZD3, G0S2, G6PD, GABARAPL1, GABRA2, GABRB3, GABRE, GALNT12, GALNT18, GATA6, GBP4, GCLC, GCLM, GDF15, GFOD1, GFRA1, GGT5, GIMAP2, GK, GKAP1, GLA, GLDN, GLI2, GLP2R, GMFG, GNAL, GOLM1, GOPC, GPD2, GPI, GPRC5A, GPRC5B, GPRC5C, GPX3, GRAMD4, GREB1L, GRIK4, GRK3, GRK5, GSR, GSTM3, GUCY1A1, GYG2, H1-3, H2AC12, H2AC13, H2AC14, H2AC8, H2BC13, H2BC14, H2BC3, H2BC9, H3C1, H3C11, H3C12, H3C3, H3C7, H3C8, H4C1, H4C13, H4C4, H4C8, HDHD3, HEBP1, HERC5, HEY1, HHIPL2, HJURP, HLA-A, HLA-C, HMGB3, HMGCR, HMGCS1, HNMT, HOXA13, HOXA3, HOXB4, HOXC10, HOXC11, HOXC13, HOXD4, HPGD, HPSE, HS3ST1, HS6ST3, HSBP1L1, HSD17B14, HSD17B7, HTRA3, HUNK, HYKK, IFITM1, IFT74, IGF1R, IGFBP2, IGFBP5, IGSF3, IL15RA, IL1RAPL1, IL22RA1, IL2RB, IL31RA, IL32, IL6, IL6ST, ILDR2, INSIG1, IPCEF1, IQGAP2, IRF5, IRX1, IRX2, ITGA8, ITGAM, ITGAX, ITGB3, ITPR2, ITPRIPL1, JADE3, JAKMIP3, JCAD, JMJD8, JPH2, KANK1, KCNAB2, KCNE4, KCNK1, KCNS3, KHK, KIAA0319, KIAA1549, KIAA1958, KIF21B, KIF5A, KLHL4, KLHL9, KRT18, KRT8, KRT80, KRT81, KYNU, L1CAM, LAMA3, LAMB4, LAPTM5, LBR, LDOC1, LGALS3BP, LGALS8, LGR4, LIMCH1, LLGL2, LRATD2, LRFN1, LRP3, LRP5, LRRC8D, LRRK1, LRRN2, LTK, LURAP1L, LYN, LYPD1, LYPD6, LYPD6B, MAF, MAGEC2, MAP2, MAP3K1, MAP3K14, MAP3K21, MAP3K9, MAP7D2, MASP1, MATCAP2, MATN2, MBNL2, MCAM, MCF2L, MCOLN2, MCTP2, MEGF9, MGST1, MID2, MIER3, MIPOL1, MITF, MLLT3, MMAB, MMP13, MMP15, MMP17, MOV10L1, MPPED2, MRPS26, MSC, MSMO1, MSX1, MSX2, MTAP, MTHFD2, MTUS1, MX2, MYBL2, MYLK, MYLK4, MYRF, NAAA, NBEAL2, NCKAP5, NECTIN1, NEIL3, NFE2L3, NFKBIE, NINJ1, NINL, NKAIN1, NKD1, NKX1-2, NMB, NMT2, NPAS3, NPDC1, NQO2, NRCAM, NSUN5, NT5M, NUDT11, NXN, NYAP2, OAS1, OAS2, OBSCN, OCIAD2, OLFM1, OLR1, ONECUT2, OPLAH, OPN3, OR2AT4, OSBPL9, OSGIN1, OTULINL, P3H2, PALM, PANX2, PARD6B, PAX3, PCBP3, PCSK6, PDE10A, PDE5A, PDE6A, PDGFB, PDGFD, PDK3, PDZD4, PELI2, PFKFB2, PGBD5, PGD, PHETA2, PHF10, PHGDH, PHKA1, PI15, PIK3C2B, PIM3, PIR, PITPNM2, PITX1, PKN3, PKP2, PLAA, PLAAT3, PLAAT4, PLAU, PLEKHA3, PLEKHA6, PLIN2, PLK2, PLPP1, PLS1, PLXNA2, PLXNC1, PM20D2, PMEPA1, PNMA2, PNPLA3, PPARGC1B, PPM1E, PPM1H, PPM1L, PPP1R26, PPP2R2B, PRDM16, PREX1, PRICKLE3, PRKAR2B, PRKX, PSAT1, PSMD5, PSME1, PTGFRN, PTGR1, PTPN4, PTPRF, PTPRJ, PTPRN, PTPRU, PXMP4, PYCARD, PYROXD2, RAB11FIP1, RAB20, RAB42, RAB4A, RAB9B, RAC2, RALGAPA2, RALGPS1, RANGRF, RAP1GAP, RARB, RARRES1, RASD2, RASL11A, RASSF2, RASSF4, RBM20, RBM24, RBM38, RBM47, RBM7, RCCD1, RCN3, RCOR2, RDH10, REEP6, REPS2, RFFL, RGS14, RGS20, RHBDF2, RHBDL3, RHOBTB3, RHPN2, RIPK4, RNF135, RNF157, RNF227, ROR1, RPL39L, RPS6KA5, RRP1B, RTL8B, RTN4R, S1PR3, S1PR5, SALL1, SCARB1, SCD, SCUBE1, SDK1, SEL1L3, SEMA4D, SEPTIN3, SEPTIN4, SEPTIN6, SERINC2, SERINC5, SFMBT2, SFRP1, SH3RF2, SH3TC1, SHISA2, SIM2, SLC12A7, SLC12A8, SLC14A1, SLC15A3, SLC16A4, SLC19A1, SLC1A4, SLC22A5, SLC25A23, SLC25A27, SLC25A4, SLC29A3, SLC2A12, SLC2A8, SLC38A1, SLC38A9, SLC43A1, SLC43A3, SLC45A4, SLC46A3, SLC47A1, SLC4A11, SLC7A11, SLC7A2, SLC7A5, SLCO2B1, SLCO3A1, SLCO4A1, SLPI, SMAD9, SMO, SNAI1, SNCAIP, SORT1, SOST, SOX11, SOX13, SOX9, SP8, SP9, SPATA13, SPECC1, SPR, SPTBN2, SQOR, SRRM3, SRXN1, SSTR2, ST3GAL5, ST6GAL1, STAC, STAG2, STAP2, STAT6, STK32B, STMN3, STOX1, STOX2, STRBP, STYK1, SULF2, SULT1A1, SUSD1, SUSD2, SUSD5, SYNDIG1, SYNGR1, SYNGR2, TACC2, TALDO1, TBC1D8, TBX1, TBX3, TBXAS1, TFAP2A, TFEB, TGFB2, TGIF2, THBS4, THEM4, THEM6, TIAM1, TIAM2, TIMP3, TIMP4, TINAGL1, TIPARP, TKT, TLCD4, TLE4, TMC6, TMCO6, TMEM130, TMEM132A, TMEM164, TMEM178B, TMEM184A, TMEM200C, TMEM37, TMEM52B, TMEM59L, TMEM65, TMSB15A, TMTC1, TNFRSF11B, TNFRSF21, TNFRSF9, TNFSF10, TNS3, TOR3A, TOX2, TP53I11, TPD52, TPM2, TRHDE, TRIB1, TRIB3, TRIM14, TRIM16, TRIM7, TRPA1, TRPC3, TSPAN14, TSPAN2, TSPAN7, TST, TTC6, TTLL12, TTYH2, TUFT1, TUSC1, TXNRD1, TYRP1, UACA, UCHL1, UCP2, UGDH, ULBP3, UNC5A, VAMP5, VASH2, VAV3, VIPR2, VRK2, VSIG10L, VSIR, WNT5A, WT1, WWC1, WWOX, XAF1, XIAP, YWHAE, ZDHHC12, ZNF140, ZNF239, ZNF302, ZNF319, ZNF334, ZNF429, ZNF43, ZNF469, ZNF470, ZNF483, ZNF486, ZNF488, ZNF525, ZNF570, ZNF594, ZNF681, ZNF703, ZNF713, ZNF730, ZNF737, ZNF880, ZSCAN12

Column: Table_1.xlsx-logfold_change_2-U138MGXU251MG
Genes (908): ABCA8, ABCC9, ABI3BP, ABLIM3, ACP5, ACP7, ACSF2, ACTA2, ADAM21, ADAM22, ADAM33, ADAMTS1, ADAMTS10, ADAMTS12, ADAMTS2, ADAMTS3, ADAMTS5, ADAMTSL1, ADCY8, ADGRF4, ADM, ADORA1, ADTRP, AFF3, AGAP2, AGFG2, AGMO, AGTRAP, AHDC1, AHR, AHRR, AJM1, AKR1C1, AKR1C2, AKR1C3, ALCAM, ALDH1L1, ALDH3A1, ALK, AMOTL1, AMPD3, ANGPT1, ANGPTL4, ANKRD30B, ANKRD34A, ANPEP, ANTXR2, ANXA6, AOX1, AP1S1, APCDD1L, APH1B, APLN, APLP1, APOBEC3B, APOE, ARC, ARHGAP24, ARHGAP44, ARHGAP6, ARHGEF25, ARHGEF40, ARHGEF9, ARID3A, ARL2, ARL4D, ARMCX2, ARPC1A, ARPC1B, ARRB1, ARSG, ASPHD1, ATL1, ATOH8, ATP1A3, ATP8B1, ATP8B2, ATXN7L1, B3GNT9, B4GALNT4, BAALC, BAGE5, BASP1, BBS9, BCHE, BCL2A1, BDKRB1, BDNF, BEND6, BEX4, BGN, BMPER, BRI3, BRINP1, BRSK1, BRSK2, C10orf90, C11orf96, C14orf132, C1GALT1C1L, C1QTNF2, C1S, C1orf54, C3, C5AR2, CA11, CA12, CACNA1G, CACNB4, CALHM2, CALU, CAMK2N2, CAMKK1, CAPG, CAPN5, CATSPER1, CAV1, CBLB, CBLN2, CBLN3, CC2D2A, CCDC102B, CCDC188, CCDC191, CCDC71L, CCDC80, CCDC85A, CCDC89, CCN3, CCN4, CCR1, CD163L1, CD33, CD68, CD82, CDC42EP2, CDH13, CDH18, CDHR3, CDK15, CDK18, CDKN1A, CDKN2C, CDR2L, CELA2B, CELSR3, CEMIP, CEP250, CFAP69, CFH, CHAD, CHD3, CHI3L1, CHRDL1, CIART, CIITA, CISH, CITED2, CLDN15, CLEC3B, CLIC2, CLIP3, CLMP, CMKLR1, CNIH2, CNNM1, CNPY4, CNTN5, CNTNAP1, CNTNAP2, COL16A1, COL1A1, COL1A2, COL3A1, COL5A3, COL6A3, COL8A2, COLEC12, COPZ2, CPEB2, CPED1, CPNE7, CPPED1, CREB3L1, CREBRF, CREG1, CRELD1, CRYAB, CRYBB2, CSF1, CSF1R, CSMD1, CSPG4, CSRNP3, CTAG2, CTF1, CTHRC1, CTNNA2, CTSB, CTTNBP2, CUL7, CXCL3, CXCL8, CYP19A1, CYP1A1, CYP1B1, CYP27C1, CYP2J2, CYP4F11, DAAM2, DAB2, DCAF4, DCN, DDAH2, DEPP1, DGAT2, DGKI, DHRS2, DIRAS1, DISP2, DLC1, DLG4, DLX1, DLX2, DMKN, DNAAF11, DNAH7, DNAI3, DNAI4, DNAJC15, DNER, DOCK10, DOCK4, DOCK6, DOK5, DPF3, DPP4, DSCAM, DUSP1, DUSP18, DUSP23, DUSP4, DYRK3, EBF1, EBF2, ECM1, EDA, EDNRA, EFEMP2, EFNA5, EFS, EGR1, EHBP1L1, EHD2, ELAPOR2, ELFN1, EMILIN1, EMP1, EMP2, EMP3, ENG, ENPP1, ENPP2, EPAS1, EPB41L1, EPG5, EPGN, ERBB2, EREG, ERV3-1, ESM1, EVI2A, EVI5L, EXT1, F2R, F2RL2, FAF1, FAM114A1, FAM117A, FAM171A2, FAM171B, FAM180A, FAM228B, FAM241A, FAM78A, FAM78B, FAM89A, FAP, FAR2, FAXDC2, FBLN2, FBN1, FBXL13, FBXO36, FBXO41, FCGRT, FCHSD2, FCRLB, FGF1, FGF5, FGF7, FHAD1, FIS1, FLNC, FLRT2, FLT3LG, FLVCR2, FMN2, FMNL3, FMO4, FN1, FOXC2, FOXD1, FOXL1, FOXP2, FST, FSTL3, FTL, FXYD5, FZD2, FZD8, GAA, GABRG1, GAGE2A, GALNS, GALNT5, GAS1, GASK1A, GASK1B, GCSAML, GDNF, GDPD5, GFPT2, GGT1, GGT7, GHR, GIGYF1, GLI1, GLIS1, GM2A, GNG11, GOLGA8A, GPNMB, GPR162, GPR176, GPR37, GPR68, GPR85, GPSM1, GRAMD1B, GREB1, GREM2, GRIN2A, GRK4, GSTM2, GTSF1, GYPC, H4C11, H4C12, H6PD, HAGHL, HAPLN3, HAS2, HBEGF, HCN2, HECW2, HEPH, HGF, HLX, HMCN1, HMGA2, HMOX1, HOMEZ, HSD3B7, HSPB1, HSPB2, HSPB6, HSPB7, HSPG2, HTATIP2, HTRA1, ICAM1, ICAM5, IFI30, IFT27, IFTAP, IGFBP3, IGFBP6, IGFN1, IGSF1, IGSF10, IGSF9B, IKZF2, IL11RA, IL1B, IL1R1, IL1R2, IL4R, IMMP2L, IMPACT, INHBA, INSR, IRX5, ITGA1, ITGA10, ITGA11, ITGA5, ITGBL1, JAM2, JAM3, JCHAIN, JHY, JUNB, KALRN, KATNAL2, KCND2, KCNG1, KCNIP3, KCNJ15, KCNJ8, KCNK2, KCNQ5, KCTD15, KCTD16, KDELR3, KIAA1328, KIAA1549L, KIAA1755, KIF16B, KLF17, KLHDC8B, KLHL33, KMT2E, KRABD1, KREMEN1, KREMEN2, KRT14, KYNU, LAMA2, LAMA4, LAMB1, LAMC1, LAMC2, LARGE1, LCP1, LDB2, LHX8, LIMD2, LIN7B, LMF1, LMF2, LMO7, LOC728392, LOX, LOXL2, LOXL3, LPAR1, LPAR3, LPIN3, LPXN, LRFN3, LRFN5, LRP1, LRP10, LRP3, LRRC15, LRRC23, LRRC32, LRRC46, LRRK2, LRRN4CL, LRRTM4, LSR, LUM, LZTS3, MACIR, MAFB, MAGEA1, MAGEE1, MAGEH1, MAGI2, MAMSTR, MAOA, MAP1A, MAP1LC3A, MAP3K20, MAP3K3, MAPK10, MARCHF4, MATN3, MCOLN3, MDFIC, MDGA2, ME1, MEGF6, MEIS3, MEOX2, MFAP4, MFGE8, MGMT, MICAL2, MILR1, MLPH, MME, MMP1, MMP14, MMP19, MMP2, MMP3, MOK, MOSPD3, MPP2, MPP4, MR1, MRAS, MRC2, MRGPRF, MROH8, MVB12B, MVP, MXD4, MXI1, MYBPH, MYH10, MYL9, MYO1D, MYPN, NAALADL2, NAB2, NALF1, NAMPT, NAP1L3, NAT16, NBPF20, NCAM2, NDNF, NDRG1, NEO1, NFASC, NID2, NIPAL2, NKX2-2, NKX2-5, NLGN4Y, NLRP1, NLRP11, NLRP3, NME4, NMNAT2, NNMT, NOTCH3, NOVA1, NPR3, NPTX1, NPTXR, NR4A2, NREP, NRIP3, NRP1, NRXN2, NT5E, NUDT11, NUDT14, NUMB, NYAP1, OAF, OLFM2, OLFML2B, OLFML3, ONECUT2, ORAI2, OSBPL1A, P2RX6, P2RY6, P3H2, P3H3, PAGE1, PAPPA, PAPSS2, PAQR5, PARP3, PARVB, PARVG, PAX8, PCBP4, PCDH18, PCDHA4, PCDHAC2, PCDHB16, PCDHB2, PCDHB3, PCDHB5, PCDHB8, PCDHGA1, PCDHGA10, PCDHGA4, PCDHGB7, PCDHGC5, PCOLCE, PCOLCE2, PCSK1, PDCD4, PDE3A, PDE4B, PDE7B, PDGFRA, PDGFRB, PDK2, PDLIM1, PDZRN3, PECAM1, PERP, PEX5L, PGGHG, PHF21B, PHLDA3, PIAS2, PIAS3, PIGZ, PIK3C3, PIP5KL1, PITPNC1, PITPNM2, PKDCC, PKNOX2, PLA2G4A, PLCB1, PLCB4, PLEKHA4, PLEKHA5, PLEKHG2, PLOD3, PLPP3, PLPPR2, PLTP, PNPLA3, POLI, POSTN, POU2F2, PPARG, PPFIA3, PPFIA4, PPFIBP2, PRDM8, PREX2, PRKG1, PROCR, PROM1, PROS1, PRR16, PRRT2, PRRX1, PRUNE2, PRX, PSD, PTGER2, PTGS2, PTPN22, PTPN3, PTPRM, PTX3, PWWP3B, PXYLP1, QNG1, QPRT, QSOX1, RAB13, RAB27B, RAB29, RAB3B, RAB3D, RAB3IL1, RAB6B, RAB7B, RAMP2, RANBP3L, RAP1GAP2, RAPGEF3, RARG, RASA4B, RASL10B, RERG, RFTN1, RFTN2, RGS19, RGS4, RIMS1, RIN1, RIN2, RNASE4, RND3, RNF128, RNF152, ROBO3, ROBO4, RORA, ROS1, RRAS, RSPO2, RSPO3, RTN2, S100A3, S1PR2, SAMD11, SAMD12, SAMTOR, SARDH, SBSN, SCARF2, SCN2A, SCN3A, SCN8A, SCPEP1, SCUBE3, SECTM1, SELENOM, SELENOP, SEMA3E, SEMA5A, SEMA6D, SERPINB2, SERPINB7, SERPINE1, SERPINE2, SEZ6L2, SFRP2, SGCD, SGCZ, SGIP1, SGSH, SH2D1A, SH2D5, SH3BGRL3, SHC1, SHC2, SHISAL1, SIAE, SIGLEC15, SIMC1, SIRPA, SIRT4, SLC12A8, SLC16A6, SLC22A17, SLC22A4, SLC26A11, SLC26A2, SLC29A4, SLC2A10, SLC2A13, SLC2A4RG, SLC2A5, SLC35D4, SLC37A2, SLC43A1, SLC4A4, SLC5A4, SLC6A15, SLC9A5, SLC9A9, SLIT2, SLITRK5, SMAD4, SMAD7, SMARCD3, SMIM30, SNAI2, SNAP25, SNCA, SNED1, SNPH, SOCS5, SOWAHC, SOX6, SPACA9, SPAG4, SPEG, SPHK1, SPIN4, SPOCD1, SPTLC3, SRGN, SRPK2, SSC5D, ST6GAL2, ST8SIA1, STARD10, STC2, STEAP1, STEAP2, SUGCT, SULF1, SULT1C2, SWT1, SYDE1, SYNC, SYT14, SYT5, SYTL3, TAGLN, TBC1D4, TBKBP1, TBX2, TBXA2R, TCEAL7, TCF7, TDRD15, TEAD2, TEAD3, TESPA1, TEX13D, TFPI2, TGFB1I1, TGFBR3, TGFBR3L, TGIF2LY, THBS1, THBS2, THBS3, THEMIS2, THNSL1, THNSL2, TIE1, TIMP1, TLE2, TLX2, TMBIM1, TMEFF2, TMEM119, TMEM120A, TMEM121, TMEM132B, TMEM150A, TMEM156, TMEM158, TMEM225B, TMEM231, TMEM233, TMEM260, TMEM54, TMEM98, TMPRSS15, TMSB10, TNFRSF11B, TNFRSF1B, TNIP3, TNNT1, TPTE, TRABD2A, TRERF1, TRIM46, TRNP1, TRO, TRPC4, TRPM4, TSC22D4, TSNARE1, TSPAN10, TSPAN4, TSPYL2, TTLL1, TUBA3C, TWIST1, ULBP1, USP51, VASH1, VAT1, VCAM1, VCAN, VEGFC, VEPH1, VGF, VGLL3, VSTM4, WASF3, WIPI1, WNT5B, WTIP, YPEL2, ZBTB46, ZC3HAV1L, ZC4H2, ZCWPW1, ZDHHC1, ZDHHC15, ZFP36, ZFP69, ZFYVE28, ZHX3, ZIC2, ZIC5, ZNF215, ZNF329, ZNF385D, ZNF391, ZNF395, ZNF425, ZNF521, ZNF563, ZNF667, ZNF736, ZNF785, ZNF837, ZNHIT1, ZSCAN18, ZSCAN21, ZSCAN23, ZSCAN30
